Paper: PMC11805875
Gene lists read by software from the paper's tables and supplementary files (Rummagene). Names were converted to human gene symbols, whatever the organism studied; row order is not kept.

Column: 10565_2025_Article_9990.nxml-Table_2-Unnamed_0; 10565_2025_Article_9990.nxml-Table_3-Unnamed_0; 10565_2025_Article_9990.nxml-Table_4-SPC-1; 10565_2025_Article_9990.nxml-Table_4-Unnamed_4; 10565_2025_Article_9990.nxml-Table_5-Unnamed_0; and 14 more
Genes (47): AKT1 AKT1S1 AMBRA1 ATG10 ATG12 ATG13 ATG14 ATG16L1 ATG4A ATG4B ATG4C ATG4D ATG5 ATG7 BCL2 BCL2L1 BECN1 CFLAR DEPTOR EIF2S1 MAP1LC3A MAP1LC3B MAP2K4 MAP2K7 MAPK1 MAPK3 MAPK8 MTOR NBR1 PIK3C2B PIK3C3 PIK3R4 PPP2CA PPP2CB PRKAA1 PRKAA2 PRKCD PRKCQ RB1CC1 RHEB RUBCN SH3GLB1 SQSTM1 TP53INP2 ULK1 UVRAG WDFY3
